Paper: PMC10723691
Gene lists read by software from the paper's tables and supplementary files (Rummagene). Names were converted to human gene symbols, whatever the organism studied; row order is not kept.

Column: pone.0295974.s001.xlsx-Table_S1_Broad_Dataset_ST-Gene
Caption: variants is shown in Table 2. All variants were combined in one broad dataset (**S1 Table**)  Broad dataset of hTRPM4 variants and its paralogues.(XLSX)  Click here for additional data file
Genes (8): TRPA1 TRPC6 TRPM1 TRPM4 TRPM6 TRPM7 TRPV4 TRPV6
